Paper: PMC4853580
Gene lists read by software from the paper's tables and supplementary files (Rummagene). Names were converted to human gene symbols, whatever the organism studied; row order is not kept.

Column: annrheumdis-2014-206998-s2.xls-CpG_B_cell_DiffMedian_7_p_0_01-geneName
Caption: Web data
Genes (1864): AADAC AADACL4 AARD AARS2 ABAT ABCA13 ABCA4 ABHD8 ABR ABTB2 ACBD3 ACKR3 ACO1 ACOT11 ACOT2 ACTB ACTR3 ADAM19 ADAM32 ADAMTS12 ADAMTS16 ADAMTS2 ADAMTS6 ADAMTSL3 ADAP1 ADAR ADARB2 ADCY2 ADCY4 ADGRA1 ADGRB1 ADGRD1 ADIPOQ ADORA2B AFF1 AFG2A AGA AGRN AHDC1 AIM2 AIP AKAP11 AKAP6 AKNA AKNAD1 AKR1D1 ALDH2 ALKAL1 ALOX5 ALOX5AP ALPL AMBRA1 AMFR AMOT AMOTL1 AMZ1 ANGEL1 ANGPTL6 ANKLE2 ANKRD11 ANKRD16 ANKRD28 ANKRD30A ANKRD30BL ANKRD33B ANKRD34B ANKRD35 ANKRD39 ANKRD45 ANKRD46 ANKS1A ANO2 ANO3 ANTXRL ANXA3 ANXA4 AP3B2 APCS APOM AR ARFGEF1 ARGLU1 ARHGAP15 ARHGAP20 ARHGAP22 ARHGAP24 ARHGAP29 ARHGAP31 ARHGEF10 ARHGEF15 ARHGEF19 ARHGEF3 ARID3A ARID5A ARID5B ARK2C ARL3 ARL4C ARL6IP5 ARL8B ARRDC2 ARSF ARSG ART3 ARVCF ARX ASAH2B ASAP1 ASB1 ASB18 ASB2 ASCC1 ASCL2 ASH1L ASPG ATG16L2 ATOH8 ATOSA ATP10A ATP10B ATP13A1 ATP13A4 ATP13A5 ATP1B2 ATP6V0E1 ATP8B3 ATP9A ATP9B ATXN7L1 AVIL AVPI1 AWAT2 B3GALT4 B3GLCT B3GNT7 B4GALT3 BAHCC1 BAHD1 BAIAP3 BANF2 BARHL2 BARX1 BASP1 BATF BCAR3 BCL2 BCL6B BCL9L BCO1 BDH1 BEAN1 BEST3 BHLHA9 BHLHE40 BHLHE41 BICDL2 BICRA BLK BMAL2 BMP15 BMP3 BMP6 BMPR1A BMX BNC1 BNIP5 BPIFB3 BRAF BRD1 BRDT BRME1 BSND BTBD18 BTBD3 BTNL2 C10orf88 C11orf24 C15orf61 C17orf75 C1QL3 C20orf141 C22orf15 C2CD4A C5orf47 C6orf132 C7 C8orf34 C8orf74 C9 CA5A CA6 CACNA1E CACNA2D4 CACNG7 CALCRL CALML3 CAMK1 CAMTA1 CAPN13 CAPZB CARD11 CARM1 CARMIL1 CARS2 CASQ1 CASR CAVIN1 CBFA2T3 CBLN2 CBLN4 CCDC106 CCDC126 CCDC144A CCDC152 CCDC172 CCDC57 CCDC85C CCDC88C CCDC89 CCL11 CCL8 CCNG2 CCNT1 CCNY CCR7 CCSER1 CCSER2 CD101 CD180 CD1D CD300A CD300LB CD302 CD40LG CD53 CD72 CD80 CD8A CDC42BPB CDC42EP4 CDC42EP5 CDH13 CDH2 CDH4 CDH8 CDH9 CDHR1 CDHR2 CDIP1 CDK14 CDK2AP1 CDK5R1 CDKAL1 CDKL5 CDR2 CDT1 CDX1 CEBPG CELF5 CELSR1 CENPF CENPH CEP350 CETP CFAP20DC CFAP251 CFAP46 CFAP53 CFAP74 CFDP1 CHCHD10 CHCHD3 CHD6 CHD7 CHD9 CHL1 CHN2 CHODL CHRNA4 CHRNA6 CHST10 CHST11 CHST15 CIB1 CIDEC CIITA CIT CLCN1 CLCN4 CLDN17 CLEC14A CLEC16A CLEC1A CLEC4G CLNS1A CLPB CLPTM1L CLTC CMC1 CMPK2 CMTM8 CNBD1 CNFN CNOT11 CNOT12 CNPY3 CNTN6 CNTNAP1 COBL COL14A1 COL16A1 COL18A1 COL1A1 COL1A2 COL20A1 COL23A1 COL4A2 COL9A1 COL9A2 COPRS COQ8A CORO1A CORO1C CORO2B COTL1 COX10 CPD CPEB3 CPLX1 CPLX2 CPM CPQ CR1L CRB2 CREB5 CRIP2 CRIPTO3 CRISPLD2 CROCC CRTAC1 CSF2RB CSMD2 CSNK1G1 CSPG5 CSRNP1 CST9 CT83 CTAGE1 CTPS1 CTRB1 CTRC CTSG CTSZ CUEDC1 CUX2 CWC25 CX3CL1 CXCL5 CXCR1 CXCR5 CXXC5 CYGB CYP1A2 CYP2A13 CYP2B6 CYP2D7 CYP2S1 CYP2W1 CYP4F12 CYRIA CYSRT1 CYTH4 CYTIP DAAM1 DAAM2 DAB1 DACT2 DAP DCD DCPS DDC DDI2 DDX53 DDX6 DEFB1 DEFB129 DEFB131A DEFB135 DEFB136 DEGS2 DENND1C DENND3 DES DGAT1 DGAT2L6 DGKI DHX58 DHX9 DIAPH3 DIP2C DIRAS3 DISP3 DLC1 DLGAP2 DLK1 DNAAF8 DNAH9 DNAI2 DNAJA2 DNAJB13 DNAJB14 DNAJC11 DNALI1 DNER DOCK1 DOCK10 DOCK3 DOK2 DOK5 DPF2 DPF3 DPM2 DPP6 DPY19L1 DPYSL5 DQX1 DRAXIN DRC10 DRC11 DRC5 DRD4 DRD5 DSCAM DSPP DST DTL DTX1 DTX4 DUS1L DUSP2 DUSP22 E2F7 EBF1 EBF3 EBF4 EBPL ECE1 EEF1A1 EEIG1 EEPD1 EFCC1 EFEMP2 EFNB1 EGFL8 EGR3 EHD1 EHD4 EHF EIF4A2 EIF4G3 ELF4 ELFN1 ELOA ELOF1 EMC4 EML2 EML6 EMP1 EMP3 EN2 ENOX1 EPB41L1 EPB41L3 EPHA4 EPHB3 EPO EPPK1 EPS8L1 ERAS ERCC6 ERGIC1 ERI1 ERI3 ERICH3 ERN1 ESD ESPNL ESRRB ETF1 ETS1 ETV3L ETV6 EVI5 EVL EVX1 EVX2 EXD3 EXOC4 EXT1 F10 F12 F5 F9 FAABTP FABP5 FADS6 FAM107B FAM110B FAM117A FAM131C FAM135B FAM163A FAM169A FAM171A2 FAM174C FAM180B FAM184A FAM228A FAM241A FAM3D FAM47B FAM50B FAM53B FAM81B FAM9C FARP1 FAT2 FAT4 FBN2 FBRSL1 FBXL14 FBXL16 FBXL18 FBXL7 FBXO39 FBXW7 FCGBP FCRL3 FCRL5 FEM1C FEZ1 FFAR1 FGF18 FGF20 FGF22 FHAD1 FHIP1A FKBP5 FLOT1 FLRT2 FMN1 FMNL2 FMO2 FNBP4 FNDC1 FNDC11 FNDC5 FOLR3 FOXE3 FOXG1 FOXI2 FOXJ1 FOXJ2 FOXK1 FOXN2 FOXP1 FOXR2 FOXS1 FRMD5 FRMPD4 FSTL4 FTH1 FTHL17 FTO FZD10 FZD5 FZD7 GABARAPL1 GABRA3 GABRB1 GABRG1 GABRG3 GABRP GADD45B GAL3ST3 GAL3ST4 GALNT1 GALNT13 GALNT15 GALNT17 GALNT2 GALNT7 GALNT8 GALNT9 GALR1 GALR3 GAPDH GAPDHS GARIN1B GATA4 GBX2 GCNT2 GDAP1L1 GDF10 GDF7 GET3 GFOD1 GGT1 GHR GIGYF1 GIPC3 GJD2 GJD4 GLI4 GLIS1 GLP2R GLRX2 GLT8D2 GMPR GNA12 GNG11 GNG2 GNG7 GNMT GOT2 GP9 GPC6 GPD2 GPIHBP1 GPR15LG GPR180 GPR20 GPR31 GPR61 GPR65 GPS2 GPSM1 GPSM3 GRAP2 GREB1L GREM2 GRID1 GRIN2C GRIN2D GRIP2 GRK2 GRK5 GRM6 GRN GRPR GSC2 GSTA4 GSTO2 GSTP1 GSTT1 GTPBP1 GTSF1 GUCA1A GULP1 GZMB GZMM H2AC21 H6PD HAPLN1 HARBI1 HAS1 HAUS7 HAVCR2 HBZ HDAC1 HDAC4 HDHD2 HDLBP HECA HEPHL1 HES1 HEXD HEXIM2 HFE HGSNAT HHLA2 HIC1 HIVEP1 HIVEP2 HLA-A HLA-DMA HLA-DMB HLA-DOA HLA-DOB HLA-DPB1 HLA-DQA1 HLA-DQB1 HLA-DRA HLA-DRB5 HLCS HMG20B HMGB1 HMGB3 HMX3 HOXA5 HOXA7 HOXA9 HOXB2 HOXB3 HOXB4 HOXC11 HOXC13 HOXD1 HOXD4 HOXD9 HRG HRK HS3ST1 HS3ST6 HS6ST1 HSD17B12 HSD17B8 HSPA12A HSPA1B HSPA1L HTR1B HTR1E HTR2C HTR6 HTRA4 HTT ID3 IDUA IFI44L IFIT1 IFITM1 IFITM3 IFT172 IGDCC3 IGDCC4 IGF1R IGF2R IKBKB IKBKE IKZF1 IKZF4 IL12RB2 IL21 IL23A IL23R IL27 IL40 ILDR2 IMPG1 INPP5A INPP5B INTS6L IQGAP2 IRF4 IRF8 IRS2 IRX3 IRX4 IRX5 ISG15 ISL1 ISL2 ISM1 ITGA1 ITGA5 ITGAX ITGB2 ITGB3 ITPR2 ITPRIP IVL JADE2 JAK1 JAKMIP1 JAKMIP2 JAKMIP3 JAM3 JARID2 JCAD JMJD1C JMJD8 JOSD1 KANSL1L KAT6B KBTBD8 KCNA1 KCNA10 KCNA3 KCNA4 KCNA7 KCNAB1 KCNAB3 KCNB2 KCNC3 KCNG2 KCNIP4 KCNK1 KCNK15 KCNN4 KCNS3 KCTD2 KCTD5 KDM3B KDR KIAA0513 KIAA1210 KIAA1217 KIAA1549L KIF12 KIF21B KIF26B KIF3B KIF4B KIF7 KIR3DL1 KLF15 KLF7 KLHDC8B KLHL18 KLHL2 KLHL24 KLHL29 KLHL8 KLK1 KMT2A KPNA6 KPRP KRCC1 KRT2 KRT23 KRT6A KRT71 KRT75 KRT8 KRTAP27-1 KRTAP5-11 KRTDAP KSR1 KXD1 KY LAG3 LAMB2 LAMC1 LAMP5 LAPTM4B LAPTM5 LARP1B LARP4B LARS2 LASP1 LBH LBP LBX1 LCN6 LCP1 LDLRAD2 LELP1 LEMD2 LEP LGALS1 LGALS2 LGALS3BP LHFPL2 LHFPL3 LHFPL4 LHX1 LIAT1 LILRB1 LIMD1 LIMS1 LIPF LMAN2 LMNTD1 LMTK2 LMX1A LONRF1 LPAR4 LPCAT1 LPCAT2 LRATD1 LRCH2 LRG1 LRMDA LRP5 LRRC2 LRRC47 LRRC4B LRRC59 LRRC71 LRRN1 LSP1 LUZP2 LUZP4 LY6G5C LYPD6 LYZ LYZL2 LZTS1 LZTS2 MAB21L4 MACC1 MACROD2 MAFA MAGEB6 MAGEE1 MAGEE2 MAGI2 MAL2 MAML2 MAMLD1 MAN1C1 MAN2B2 MAP1LC3B2 MAP1LC3C MAP3K13 MAP3K15 MAP3K5 MAP3K6 MAP3K7CL MAPK10 MARCHF1 MARCHF11 MAST3 MB21D2 MBL2 MC2R MCAM MCF2L MCPH1 MCU MDC1 MEAF6 MECOM MECP2 MED1 MEF2D MEGF10 MEGF11 MEGF6 MEPE MERTK MESP1 METAP1D MFAP4 MFAP5 MFSD6 MGAT5 MGAT5B MGP MICAL2 MICU2 MID1 MIDEAS MINPP1 MKRN2 MKX MLLT1 MLXIP MMEL1 MMP11 MMP14 MNDA MOB1A MOB3A MOGAT1 MORN1 MORN5 MPEG1 MPO MPP2 MPP7 MRAP2 MRC2 MRPL1 MRPL45 MRPS15 MRPS2 MS4A4A MSH4 MSRB1 MSRB2 MSX1 MT2A MTA3 MTHFD1 MTHFD1L MTHFS MTMR7 MTNR1A MTSS1 MTSS2 MTURN MUC2 MXRA5 MYF6 MYG1 MYH10 MYH13 MYL12A MYLK4 MYO1E MYO1G MYO5C MYO7B MYOM2 MYT1 MYT1L N4BP3 NAB2 NACC2 NADSYN1 NAIF1 NALCN NAPB NAV3 NBPF1 NCCRP1 NCKAP1L NDST3 NDST4 NECAB1 NEDD9 NEGR1 NEK5 NELFB NEMP2 NEU1 NEURL3 NEUROG1 NEXMIF NFATC4 NFE2L3 NFIX NFKBIE NGF NGFR NIBAN1 NIBAN3 NID1 NINJ2 NISCH NKX1-2 NKX2-2 NKX2-4 NKX3-2 NKX6-1 NKX6-2 NLK NLRC3 NLRP4 NME6 NMNAT1 NMT2 NOD1 NOP14 NOP58 NOS1 NOS2 NOTCH1 NOX4 NPEPL1 NPEPPS NPFF NPS NPY1R NPY2R NR2C2 NR2F1 NR4A2 NRG1 NRN1 NRXN3 NSF NT5C1A NT5DC1 NT5E NTM NTN4 NTSR1 NTSR2 NUAK1 NUDC NUDT12 NUMA1 NWD1 NXN NXT2 NYNRIN OAZ1 OBSL1 OCSTAMP ODAPH ODF1 OLFM2 OLR1 ONECUT2 OPA3 OPCML OPN3 OPTC OR10S1 OR13J1 OR1E2 OR2C1 OR2H1 OR2L13 OR2T11 OR2T33 OR2T4 OR51B5 OR51S1 OR52K2 OR52L1 OR5L2 OR8D2 OR8K1 OR8U8 ORAI1 OSBPL10 OSER1 OTOF OTUD3 OTULIN OXT P2RX1 PADI2 PADI4 PAG1 PAH PAIP2B PAK2 PALS1 PANK4 PAPLN PAQR5 PAQR7 PARP12 PASK PAX5 PAX9 PBX1 PBX2 PCDHB15 PCDHB4 PCDHB6 PCDHB8 PCDHB9 PCK1 PCOLCE PCP2 PCSK5 PCYT1A PDCD1 PDE6A PDGFC PDGFRB PDIA6 PDLIM1 PDRG1 PDXK PDZD2 PEA15 PEAK1 PELI2 PER2 PEX14 PEX6 PFKFB1 PFKP PGGT1B PGK1 PGLYRP4 PGS1 PHACTR1 PHC2 PHC3 PHF13 PHF2 PHF20 PHGDH PHLDA2 PI4K2B PIGT PIGV PIK3CA PIK3CD PIK3R2 PIK3R6 PIM1 PIM3 PINK1 PIP4K2A PIP5K1C PIRT PKHD1 PKN3 PKNOX2 PLA1A PLA2G3 PLA2G4A PLCH2 PLD2 PLEKHA2 PLEKHA6 PLEKHG3 PLEKHG7 PLIN5 PLPPR3 PLSCR1 PLXDC1 PLXNA2 PLXNC1 PNLIPRP2 PNMA8B PNOC POF1B POLE POLG2 POLK POU2F2 PPCDC PPDPFL PPFIBP2 PPM1H PPP1R12C PPP1R13B PPP1R1C PPP1R9B PPP2R3A PRAG1 PRDM11 PRDM13 PRDM2 PRDM8 PRDX6 PRELID3B PREX1 PRICKLE1 PRICKLE2 PRKAG3 PRKAR2A PRKCA PRKCE PRKCH PRKCQ PRKD3 PRLR PRMT8 PRODH PROX1 PRPF38B PRPSAP2 PRR23B PRRT1 PRSS16 PRSS22 PRTFDC1 PRXL2A PSMB2 PSMF1 PSORS1C1 PTCHD4 PTDSS2 PTGDR PTGIR PTGS2 PTK6 PTOV1 PTPN11 PTPN14 PTPN23 PTPRE PXDNL PYCR2 PYGB PYROXD2 QPRT QRFP QTGAL RAB12 RAB14 RAB30 RAB3B RAB7A RAB8A RAB8B RABGAP1L RAD21 RAD23A RAD51B RADIL RAI1 RAI2 RAMP1 RAP2C RAPGEFL1 RARA RARG RASA3 RASAL2 RASD2 RASGEF1C RASSF2 RASSF3 RASSF9 RB1 RBAK RBBP7 RBFOX3 RBM20 RBM22 RBM8A RCAN2 RCAN3 RCBTB2 RCSD1 RDH8 REEP5 RELB REST RFX1 RGS17 RGS6 RGS7 RHBDF1 RHBDL3 RHEB RHOG RHOQ RIIAD1 RIMBP2 RIMS3 RIN1 RINL RIPK3 RIPOR2 RIPPLY3 RNASE10 RNASE3 RNASEH1 RNASET2 RND3 RNF114 RNF14 RNF150 RNF167 RNF183 RNF19A RNF217 RNF220 RNF4 ROBO3 ROPN1B RORA RPL22L1 RPL35 RPLP2 RPP21 RPS11 RPS15 RPS18 RPS6 RPS9 RRP15 RSAD2 RSPH6A RTL3 RTL4 RTL8B RTL9 RTP3 RUBCNL RUFY4 RUNX3 RUVBL2 RXFP1 RXFP4 RYR2 S100A10 S100A5 S100A6 S100A7 S100A8 S1PR4 SACK1B SACK1E SACK1H SAGE1 SALL1 SALL2 SALL4 SAMD3 SAMM50 SANBR SASH1 SBF1 SBK1 SBNO2 SCAMP2 SCAMP5 SCAND3 SCFD2 SCGB1D4 SCGB3A2 SCHIP1 SCIMP SCN8A SCN9A SCUBE1 SDAD1 SDC4 SDCBP2 SDK1 SDK2 SEC24A SEC31B SECTM1 SELENOK SELP SEMA3A SEMA4A SEMA4B SEMA4C SEMA6A SEMG1 SERHL2 SERINC5 SERPINB6 SERPINB9 SERTAD4 SESTD1 SET SETD2 SFSWAP SFT2D3 SFXN5 SGCZ SGF29 SGMS1 SGPP2 SGTA SH2B2 SH2D3A SH3BP2 SH3RF3 SH3TC1 SHANK2 SHANK3 SHBG SHCBP1L SHISA2 SHISA6 SHISA9 SIAH3 SIM2 SKAP2 SKOR1 SLAMF1 SLC10A4 SLC12A9 SLC15A4 SLC16A4 SLC17A1 SLC17A9 SLC18A2 SLC19A1 SLC19A2 SLC1A2 SLC22A15 SLC22A3 SLC24A2 SLC25A30 SLC25A38 SLC25A42 SLC25A46 SLC27A3 SLC27A4 SLC2A1 SLC2A14 SLC2A5 SLC2A9 SLC30A3 SLC34A3 SLC35D2 SLC35D4 SLC35E2B SLC35F1 SLC35F2 SLC35F3 SLC38A11 SLC43A2 SLC44A4 SLC45A4 SLC4A5 SLC6A1 SLC6A13 SLC6A2 SLC6A7 SLC7A14 SLC7A5 SLC8A1 SLC9A3 SLC9C1 SLCO1B1 SLFN12 SLITRK3 SLITRK4 SLITRK5 SLPI SLX4 SMAD3 SMCO4 SMIM3 SMPDL3A SNAPC5 SND1 SNN SNORC SNPH SNRNP70 SNTB1 SNTB2 SNTG1 SNTG2 SNX29 SOAT2 SOCS1 SOCS2 SOD3 SOFU1 SORCS2 SORL1 SOWAHB SOX1 SOX5 SP5 SPAG17 SPAG4 SPAG7 SPARC SPATA20 SPIDR SPOCK1 SPON1 SPRR2E SPSB4 SPTBN4 SPTBN5 SQLE SRGAP1 SRM SRRM2 SRRM3 SRRM4 SRSF7 SSBP2 SSTR4 SSX7 ST18 ST6GALNAC1 ST8SIA2 STAC2 STAMBPL1 STAP1 STARD7 STC1 STING1 STK17A STK32B STK32C STK38L STK39 STX18 STX7 SUCLG1 SUSD4 SUSD5 SUSD6 SWAP70 SYCP3 SYN3 SYNGAP1 SYNGR1 SYNGR2 SYNPO2L SYPL2 SYT2 SYT7 SYT9 TAC3 TACC1 TAF1B TAF1D TAFA1 TAFA2 TAL1 TAMALIN TAP1 TAPT1 TARDBP TAS2R38 TASL TASOR2 TASP1 TBC1D24 TBC1D8B TBCB TBCD TBPL1 TBX15 TCEAL7 TCERG1L TCF23 TCF25 TCF7 TCF7L1 TDRD1 TDRD5 TDRP TEAD1 TEAD2 TECR TEKT4 TEKTL1 TENM2 TENM4 TESMIN TET1 TEX101 TEX2 TEX30 TFAP2B TFAP2D TFR2 TG TGDS TGFB1 THBS1 THBS4 THSD4 THSD7B THY1 TIAM1 TIAM2 TIPARP TK1 TLCD3B TLK1 TMC1 TMEM131 TMEM132C TMEM132D TMEM151A TMEM151B TMEM154 TMEM156 TMEM158 TMEM165 TMEM182 TMEM185B TMEM200A TMEM39A TMEM45A TMEM45B TMEM63A TMEM88 TMEM94 TMPRSS12 TMPRSS13 TMT1A TMTC1 TMX1 TNF TNFAIP8 TNFRSF10A TNFRSF10C TNFRSF19 TNFSF4 TNK1 TNR TNRC18 TNRC6B TNS1 TNS3 TNXB TOLLIP TOM1L1 TP73 TPRG1L TRA2B TRAF1 TRAF7 TRAP1 TRAPPC12 TRERF1 TRIM26 TRIM27 TRIM31 TRIM40 TRIM44 TRIM68 TRIO TRIP4 TRPA1 TRPM2 TRPV3 TSBP1 TSNARE1 TSPAN1 TSPAN15 TSPAN18 TSPAN33 TSPYL2 TTBK1 TTBK2 TTC23L TTC32 TTC7B TTLL11 TTLL3 TUBB TVP23A TXNDC11 UBA2 UBALD1 UBALD2 UBC UBE4A UBXN1 UGCG UGT3A1 UIMC1 ULK1 UNC119B UNC5D UNCX UNKL UPB1 USP12 USP18 USP3 USP36 USP47 USP54 USP6 USP6NL USP7 UST UTRN UVRAG UXS1 VANGL1 VARS1 VGLL4 VILL VIPR2 VNN2 VOPP1 VPS33A VPS37B VPS39 VPS45 VPS52 VSIG10 VSNL1 VSTM2A VSTM5 VWA3B VWA5B2 VXN WASF2 WASL WDFY3 WDFY4 WDPCP WDR37 WDR48 WDR91 WFDC5 WIPF1 WNT10A WNT5B XKR4 XPNPEP2 XRCC5 XXYLT1 YAE1 YIPF1 YJEFN3 YKT6 YPEL1 ZAP70 ZAR1L ZBTB17 ZBTB2 ZBTB25 ZBTB33 ZBTB38 ZBTB39 ZBTB46 ZBTB49 ZBTB7A ZBTB7B ZC3H12A ZC3H12D ZC3H3 ZC3H7A ZCCHC14 ZCCHC24 ZCCHC8 ZDHHC18 ZFAND3 ZFAND6 ZFP36 ZFP36L1 ZFP42 ZFP82 ZFPM1 ZFPM2 ZFR2 ZFYVE28 ZGLP1 ZHX2 ZIC1 ZIC3 ZIC5 ZMIZ1 ZMYM1 ZNF121 ZNF19 ZNF212 ZNF233 ZNF280A ZNF284 ZNF287 ZNF304 ZNF34 ZNF362 ZNF423 ZNF428 ZNF454 ZNF469 ZNF470 ZNF474 ZNF488 ZNF496 ZNF516 ZNF517 ZNF518B ZNF536 ZNF599 ZNF608 ZNF696 ZNF705D ZNF710 ZNF727 ZNF747 ZNF76 ZNF79 ZNF814 ZNF853 ZNRF3 ZSCAN1 ZSWIM2

Column: annrheumdis-2014-206998-s2.xls-CpG_BL_DiffMedian_15_p_0_01-geneName
Caption: Web data
Genes (81): ABHD8 ABR ACKR3 ADGRB1 ADGRD1 AIM2 AKR1D1 ARHGAP24 BASP1 C17orf75 CDC42EP5 CELSR1 CHD6 CHRNA6 COL9A2 CPLX2 CYGB DEGS2 DHX58 DOCK10 DTX1 ELOF1 ETS1 FAM107B FAM53B FBXL16 FCRL5 FSTL4 GHR GNA12 GNG2 GPR180 GPR31 HHLA2 HLA-A IFI44L IFIT1 IFITM3 IL23A INPP5A IRF8 ITGA5 LARS2 LCP1 LHFPL2 LILRB1 MDC1 MORN5 NELFB NOTCH1 NR2F1 NUDT12 OAZ1 OR2L13 OR8K1 PCYT1A PLEKHA2 PLSCR1 PRLR PRR23B PSMF1 RAB30 RAD21 RCBTB2 RSAD2 SIAH3 SLC1A2 SLC6A7 SMCO4 SPAG4 SPSB4 TMEM151B TNFRSF19 TNS1 TUBB UIMC1 USP18 USP6NL WASL ZBTB25 ZNF710

Column: annrheumdis-2014-206998-s2.xls-CpG_BL_DiffMedian_20_p_0_01-geneName
Caption: Web data
Genes (18): CELSR1 CHD6 COL9A2 CPLX2 DEGS2 FAM107B FBXL16 FCRL5 HLA-A IFI44L IFIT1 INPP5A MORN5 PLEKHA2 PLSCR1 SMCO4 SPSB4 USP18

Column: annrheumdis-2014-206998-s2.xls-CpG_TL_DiffMedian_10_p_0_01-geneName
Caption: Web data
Genes (13): ACP6 CSMD2 ICAM5 MORN5 OR2L13 PFN3 RASSF4 REEP4 RNF168 SH3PXD2A TMC3 TRIP11 UPF1

Column: annrheumdis-2014-206998-s2.xls-CpG_TL_DiffMedian_20_p_0_01-geneName
Caption: Web data
Genes (6): ACP6 MORN5 OR2L13 SH3PXD2A TMC3 UPF1

Column: annrheumdis-2014-206998.nxml--GeneID
Caption: PRDM1, ITSN2 for patients with pSS showed at least one significantly differentially methylated probe (**table 1**)  Genes with significantly differentially methylated probes found at GWAS at-risk lociPanel (A): Overlap with GWAS at-risk loci in American and French patients with pSSHLA-DRAHLA-DQB1HLA-DQA1IRF5CXCR5BLKPRDM1ITSN2Panel (B): Overlap with GWAS at-risk loci in Chinese Han patients with pSSGTF2IHLA-DPB1COL11A2
Genes (11): BLK COL11A2 CXCR5 GTF2I HLA-DPB1 HLA-DQA1 HLA-DQB1 HLA-DRA IRF5 ITSN2 PRDM1
